Paper: PMC6693476
Source: Rummagene, which extracts columns of genes from supplementary tables. Genes are given as human symbols even where the study used another organism, and not in the table's order.

Column: fimmu-10-01880.nxml--Gene
Caption: in the same haplotypic block and influencing the same CpG site. (Supplementary Table 9). **Table 5**  Genetic effects of MCTD-meQTLs in MCTD and other related SADsHLA-FIRF7intergenicADARPARP14
Genes (14): CMPK2, DDX60, IFI44, IFI44L, IFIH1, IFIT1, IFITM1, IRF7, IRF9, LY6E, MX1, PDE7A, RABGAP1L, USP18

Column: fimmu-10-01880.nxml--Unnamed_2
Caption: in the same haplotypic block and influencing the same CpG site. (Supplementary Table 9). **Table 5**  Genetic effects of MCTD-meQTLs in MCTD and other related SADsHLA-FIRF7intergenicADARPARP14
Genes (7): HLA-F, LGALS3BP, OAS2, PARP14, PLSCR1, RIGI, SPATS2L

Column: fimmu-10-01880.nxml--CpG_gene
Caption: in the same haplotypic block and influencing the same CpG site. (Supplementary Table 9). **Table 5**  Genetic effects of MCTD-meQTLs in MCTD and other related SADsHLA-FIRF7intergenicADARPARP14
Genes (20): ADAR, ATP10A, BCL2L14, BST2, DIS3L2, EPSTI1, HELZ2, HLA-B, HLA-F, IRF7, LY6E, MX1, PARP10, PARP12, PARP14, PDE7A, PLSCR1, SP100, VRK2, ZCCHC2

Column: fimmu-10-01880.nxml--SNP_gene
Caption: in the same haplotypic block and influencing the same CpG site. (Supplementary Table 9). **Table 5**  Genetic effects of MCTD-meQTLs in MCTD and other related SADsHLA-FIRF7intergenicADARPARP14
Genes (18): ADAR, ATP10A, BCL2L14, DIS3L2, EPSTI1, HLA-B, HLA-F, MX1, PARP10, PARP12, PARP14, PDE7A, PHRF1, PLSCR1, SP140L, SYCE3, VRK2, ZCCHC2

Column: Table_1.XLSX-TableS2_EWAS-Unnamed_3; Table_1.XLSX-TableS10_SADsvsCTRLs-Unnamed_1; Table_1.XLSX-TableS11_SADvsMCTD-Unnamed_1
Caption: between 31 MCTD patients and 255 healthy controls reaching 776,283 autosomic CpG sites (see **Supplementary Table 1**)  Click here for additional data file
Genes (64): ADAR, ANKRD45, ATP10A, B2M, BCL2L14, BST2, CMPK2, CYSTM1, DDX60, DDX60L, DIS3L2, EPSTI1, GGT1, HELZ2, HERC5, HLA-B, HLA-F, IFI44, IFI44L, IFIH1, IFIT1, IFIT2, IFIT3, IFITM1, IRF7, IRF9, ISG15, KLHDC7B, LAP3, LGALS3BP, LGALS9, LY6E, MSI2, MX1, NLRC5, NSUN6, OAS1, OAS2, OASL, PARP10, PARP11, PARP12, PARP14, PDE7A, PLSCR1, PSMB8, RABGAP1L, RIGI, RNF213, RSAD2, SP100, SPATS2L, STAT1, TAP1, TNK2, TRIM21, TRIM22, TRIM25, TRIM6-TRIM34, USP18, UTRN, VRK2, ZBTB44, ZCCHC2

Column: Table_1.XLSX-TableS3_VarEWAS-Unnamed_3
Caption: between 31 MCTD patients and 255 healthy controls reaching 776,283 autosomic CpG sites (see **Supplementary Table 1**)  Click here for additional data file
Genes (44): ADAR, ANK2, ANKRD45, ATP10B, B2M, CHLSN, CMPK2, DDX60, DDX60L, DOK7, EPSTI1, HELZ2, HERC5, HLA-B, IFI44, IFI44L, IFIH1, IFIT1, IFIT2, IFIT3, IFITM1, IRF7, IRF9, ISG15, LAP3, LGALS3BP, LY6E, MX1, OAS2, PARP11, PARP14, PDE7A, PLSCR1, RABGAP1L, RIGI, RIMS1, RSAD2, SP100, STAT1, STC2, TAP1, TRIM21, USP18, ZCCHC2

Column: Table_1.XLSX-TableS5_steroid-specificeffects-Unnamed_4
Caption: between 31 MCTD patients and 255 healthy controls reaching 776,283 autosomic CpG sites (see **Supplementary Table 1**)  Click here for additional data file
Genes (5): MX1, PARP11, RNF213, RSAD2, SP100

Column: Table_1.XLSX-TableS6_imm-spcf-Unnamed_3
Caption: between 31 MCTD patients and 255 healthy controls reaching 776,283 autosomic CpG sites (see **Supplementary Table 1**)  Click here for additional data file
Genes (33): ADAR, B2M, BST2, DDX60, DDX60L, DIS3L2, GGT1, HELZ2, HLA-B, HLA-F, IFIT2, IFITM1, IRF7, LAP3, LGALS3BP, MX1, OAS1, OAS2, PARP10, PARP11, PARP14, PDE7A, PLSCR1, RABGAP1L, RIGI, RNF213, RSAD2, SP100, SPATS2L, TNK2, TRIM21, TRIM25, ZBTB44

Column: Table_1.XLSX-TableS7_meQTLs-Unnamed_3
Caption: between 31 MCTD patients and 255 healthy controls reaching 776,283 autosomic CpG sites (see **Supplementary Table 1**)  Click here for additional data file
Genes (19): ADAR, ATP10A, BCL2L14, BST2, DIS3L2, EPSTI1, HELZ2, HLA-B, HLA-F, IRF7, MX1, PARP10, PARP12, PARP14, PDE7A, PLSCR1, SP100, VRK2, ZCCHC2

Column: Table_1.XLSX-TableS8_repmeQTLs-Unnamed_1
Caption: between 31 MCTD patients and 255 healthy controls reaching 776,283 autosomic CpG sites (see **Supplementary Table 1**)  Click here for additional data file
Genes (8): BST2, HELZ2, HLA-B, HLA-F, IRF7, PARP12, PDE7A, PLSCR1

Column: Table_1.XLSX-TableS12_DiagnosticUtility-Unnamed_1
Caption: between 31 MCTD patients and 255 healthy controls reaching 776,283 autosomic CpG sites (see **Supplementary Table 1**)  Click here for additional data file
Genes (17): ADAR, B2M, CMPK2, DDX60, EPSTI1, IFI44L, IFIT1, IFIT3, IFITM1, LY6E, MX1, NLRC5, PARP11, PARP9, PDE7A, PLSCR1, USP18

Column: Table_1.XLSX-TableS13_AUC450K-Unnamed_1
Caption: between 31 MCTD patients and 255 healthy controls reaching 776,283 autosomic CpG sites (see **Supplementary Table 1**)  Click here for additional data file
Genes (11): CMPK2, DDX60, IFI44L, IFIT1, IFIT3, IFITM1, MX1, NLRC5, PDE7A, PLSCR1, USP18
